Paper: PMC5539149
Gene lists read by software from the paper's tables and supplementary files (Rummagene). Names were converted to human gene symbols, whatever the organism studied; row order is not kept.

Column: 41598_2017_Article_7684.nxml--Unnamed_0
Caption: BestKeeper, and NormFinder were different regarding the results generated by the geNorm method (Table **4**)  Stability of candidate reference genes under ascovirus-infected conditions in IOZCAS-Spex-II-A cells across all samplesGeomean of Ranking valueEF2L17AACT2SODEF1L10TUBACT128S
Genes (6): CCL4, DSP, EEF2, RPL10, SOD1, TUB

Column: 41598_2017_Article_7684.nxml--Gene
Genes (6): CCL4, EEF2, RPL10, SOD1, TRAF3IP2, TUB
